Paper: PMC4622668
Source: Rummagene, which extracts columns of genes from supplementary tables. Genes are given as human symbols even where the study used another organism, and not in the table's order.

Column: kepi-10-09-1078050.nxml--Gene
Caption: board at the University of Missouri. A total of 20 pre-B ALL patient samples (**Table 2**)  Differentially expressed genes in ALL involved in B-cell development and epigenetic modificationsLYNIRF8DNA demethylaseTET3TET2DNA methyltransferaseDNMT3BDNMT1DNMT3AHistone deacetylasesHDAC11SIRT2Histone lysine acetyltransferasesCDYLCREBBPEP300MGEA5NCOA3HistonesHIST1H2BJHIST1H3HHIST1H2BOHIST1H3JHIST1H2BHHIST2H2ABHIST1H3DHIST1H4FHIST1H2ACHIST1H2BFHIST1H4HHIST2H2BFHIST1H2ADHIST1H1EHIST1H2BKHIST1H4IHIST1H2BCHIST1H4EHIST2H2BEHIST1H2BNHIST1H1CHIST1H2BD
Genes (40): DNTT, TNFSF4, BST1, IL18R1, OAS3, CEACAM1, JCHAIN, TCF3, ADAM19, CTSC, ADAM8, RFX1, BCL2, FCGR2B, LEF1, BCL10, MALT1, RAG1, SOX4, PAXBP1, ETS1, HLA-DQB1, VPREB1, IRF4, HMGB2, IL24, NOTCH1, LRRC8D, LCP2, HLA-DMB, RAG2, CD59, CARD11, IL4R, IGLL1, FCER1G, BTG1, MS4A1, VPREB3, ADA

Column: kepi-10-09-1078050.nxml--Gene_1
Genes (34): H2BC9, H4C9, H3C4, OGA, H2BC21, H2BC5, CREBBP, LYN, H1-4, HDAC11, DNMT3A, IRF8, H1-2, H4C6, H2AC7, H2AC6, DNMT1, H2BC18, NCOA3, CDYL, SIRT2, H3C10, H2BC12, TET2, DNMT3B, EP300, H2AC21, H2BC17, TET3, H4C8, H2BC15, H2BC11, H3C12, H4C5
